Paper: PMC3945913 (part 2 of 4)
Gene lists read by software from the paper's tables and supplementary files (Rummagene). Names were converted to human gene symbols, whatever the organism studied; row order is not kept.

Column: supp_M113.032953_mcp.M113.032953-2.xlsx-Table_S5-Unnamed_3
Caption: Supplemental Data
Genes (1416): MYH11, GATD3, CYB5R3, IRGQ, STAT3, GPI, VDAC3, PRPF8, EIF4G1, TIMM44, RAC3, SMC3, RUFY1, POLR1A, RPS12, CAP1, EHD4, EVI2B, G6PD, INTS1, LMAN2, DDX19A, RPS16, MVP, SLIRP, IQGAP2, NDUFB10, LCP1, RAD50, LRRFIP1, ANXA2, POP1, TCEA1, NXF1, PABPC3, RAB38, ALCAM, PSMD4, RPL13, PLPBP, GNAQ, DDX5, COPB2, AP2B1, MESD, SSR4, ATP1A3, VKORC1L1, KPNA4, ATP1A4, CD81, ANXA11, CSRP1, FUBP3, DLD, ATP6V1H, FAM3C, ARHGDIB, RPS27L, YWHAE, RPL10, MTSS1, HSP90B1, CDK20, RPL3, STXBP2, FGR, PSMA7, RAN, SERPINH1, PRKCSH, CDK9, MAGT1, SCO2, RAB8A, PHB1, MTDH, MYO1E, AHSA1, GLYR1, TECR, PGAM5, TPM1, PSMA3, CHCHD3, ARF5, RPN2, ANO6, GNB4, ATP2B1, RBM39, UCHL5, RPS14, SRPRA, FABP4, RARS1, PURA, LAPTM5, PSMC4, CDK12, PKLR, PSMA6, WDR26, TM9SF2, RAB1A, SRSF5, CKAP4, HNRNPUL1, CAPN1, VSIG8, TAP2, TOMM22, AP3B1, ACTR2, HSPA4L, ATP6V1E1, GNB2, RNF40, PPP1CB, RPL36AL, TEX15, RPS13, HNRNPH2, PAPSS1, NEFL, ATP5F1C, ATP6V0D1, UFL1, MYBBP1A, FGFR4, ACTC1, LGALS1, CMAS, TRAP1, RAB14, SNRPB2, RSL1D1, RPS23, PRDX1, WDFY4, KIF5B, CCT7, SRSF1, MTPAP, PLS1, PLCG2, PSMA4, A2M, RPS4X, MDH1, UNC45A, TARDBP, PFKL, PLEKHO2, RPL4, CYFIP2, NOC2L, PDIA6, HNRNPCL1, SLC1A5, TCERG1, CALR, SLC25A12, SNTB1, COPG2, ATP6V1A, HMGB1, SAE1, MDH2, ITGB7, ACOX3, EIF4A1, EFTUD2, LYPLA1, ACTN4, DOP1B, SRSF4, ANXA4, ITGB1, NDUFS2, HSPA8, ANXA1, LASP1, DERL1, CCT8, U2AF1, SUB1, MYO9B, RALA, PURB, EIF3B, OSTF1, RAB29, SOD1, GHDC, VDAC2, FMNL2, CSTF1, COXFA4, NEFM, FUBP1, HEATR1, NDUFS1, RACK1, MACROH2A1, PPIF, SLC25A13, TMCO1, PML, EIF4A3, SACM1L, OPA1, GNAI3, CPSF1, ATAD3B, API5, H2AC7, EPRS1, PGK2, CPT2, CYBB, MCM7, LMNB2, RTN4, KRT33B, EFHD2, PDIA3, RAB6A, ALDH1L2, XRCC6, RDX, VCP, CUL4B, IDH3A, NLRX1, GCN1, TOMM40, TRPM2, SH3BGRL, UBE2N, PCNA, CD36, RALGAPA2, ETFB, SLC25A5, HARS2, MSRA, TUBB4B, TPM4, TARS1, AP2A2, SNRNP200, HAT1, LDHA, RRP12, SLC25A22, EIF3F, FH, SRSF7, AP1G1, PDHB, ABCB10, PRDX2, PSMC1, GNA12, HADHA, VIM, ACOT9, ERLIN2, SYNCRIP, TOR1AIP1, ARL8A, UBA6, GPD2, UBE2K, VAV3, SRP54, SF3A1, SND1, RRP1, MMP9, UGGT1, KTN1, CORO1A, TALDO1, MYH10, GFPT1, IARS2, SMARCA4, NAXE, RPL5, TOMM20, ATP2A2, RPS25, OSTC, ECHS1, PABPC4, GSTM1, DOCK6, STX4, NEK9, LAP3, HDAC2, DKC1, ATP5MK, ARHGDIA, EIF4G3, RPS28, TLN2, DDX23, H2AC6, GRIPAP1, MAT2A, FLAD1, UBA1, ARL8B, RAC2, ACTR3, CAB39, ECPAS, RHOA, VPS35, ATP1A2, HK1, PLIN2, UBR5, SF3B3, MSR1, TMPO, USP7, TOP2B, STAT1, RAB3GAP2, UQCRC2, PSMA2, GDI2, BCAP31, LBR, CDK5, SEC61A1, PDHA1, AKAP8, GOLGA2, SRSF6, PUF60, PICALM, MYOF, HSD17B4, FGFR2, FGFR1, PSMB10, EEF1A1, NNT, ARHGAP18, OGT, POR, TXNRD2, HNRNPA3, LSS, TSN, OGDH, RPL34, NUP160, HNRNPUL2, IQGAP1, ATP2B3, GNAS, USP9X, PCBP1, CAPZA1, ACSL3, TRA2B, DDOST, MYH13, HSPD1, BLK, SDF2L1, LACTB, ADAR, SF3B1, COPS4, NUP214, SF3B2, ETF1, PSMC3, NACA, RTN1, BZW1, CDKN2AIP, PPP1CC, RARS2, TSPO, UBE2M, PPIH, CAPNS1, XPO1, SPCS3, RPS21, TUBB, PSMB8, ATXN10, HNRNPM, SLC25A3, CPNE2, RHOT2, ACTBL2, CCAR1, FOXRED1, PSMC2, PGD, TMX1, PSMD7, CAPZB, VAMP8, RPLP0, PYGB, DARS2, KRT31, ADAM17, RANBP2, ATP5PB, ESYT2, RPS15A, HNRNPF, H2BC21, EFR3A, HDHD5, SP100, PSMC5, TFB2M, TMT1B, SEC61B, CANX, CTPS2, YWHAB, RHOC, GANAB, LPL, AP2M1, GTF3C1, GOLT1B, PARK7, DDX21, ECH1, LPCAT1, TGFB1, CLPB, PLEK, FLII, DBT, ITGB2, RPS3, RAB13, TPM2, CNOT1, HUWE1, RAB31, CNP, S100A6, PTDSS1, TRIM28, STIP1, ACSL4, CDK13, NUP188, VIRMA, TMEM63A, PACSIN2, RUVBL1, GAPDH, HSD17B11, HCLS1, SRRM1, SQOR, EIF2S3, UBE4A, AGPAT5, ABCC11, IPO4, STT3A, MBOAT7, SHMT2, MLEC, PMPCA, ECI1, TUBB6, H1-8, CPT1A, CDK4, TRIP11, GOLGA3, PSMD13, VAPB, ITPR1, RBM25, LUC7L3, ATP5PD, RAP1GDS1, SUPT5H, INA, HARS1, ANP32B, SQLE, CAND1, MT-CO2, HSP90AB1, PTCD3, STRBP, GOPC, ATIC, DPYSL2, IPO7, SYNE3, PEX11B, RPL26, RPN1, CHD4, STOM, LETM1, RALB, CYC1, GSN, MTCH1, P4HB, FARSB, ANXA6, RPL7, SEC62, MYH9, LDHB, PPIC, TPT1, HDAC1, PREP, PSME3, PABPC1, DARS1, BID, SYNE1, COLGALT1, IDH3B, HSPE1, PARP1, RANBP6, YWHAG, ILF3, ZMPSTE24, RAB5C, ATP1A1, COPG1, KRT35, PTPN6, ENO1, RAB10, ZYX, PPP2CB, DHCR24, TXNRD1, IFI16, H2BC13, ATP13A3, GCLC, TPD52L2, BASP1, H2AC21, GNAL, ABCD3, WDR77, PRDX3, CCDC88A, DHRS7, LMNB1, SH3GLB1, CA2, USO1, PLOD3, ARPC1B, APOBR, CPSF2, NPC1, PIEZO1, PSMD6, CSTB, MAP1S, TPI1, RPL23, CPSF6, RCC2, ARHGAP45, PGK1, PSMB7, GSTP1, AFG2A, RPL19, INTS3, AK1, GOLGB1, PCM1, FDPS, ATP6V1C1, XPO5, ACOT2, PHGDH, SMCHD1, MTHFD1L, WDR1, NT5DC2, TKT, DOCK10, COTL1, ALOX5AP, RAB32, CLTC, KRAS, NRAS, RPS19, SLC25A4, RAB5A, RAC1, HMGCL, NASP, CSK, TMED10, TYK2, GNPAT, XRCC1, LCK, AK3, UBA2, CTBP1, RPS6, NONO, RTCB, GOSR1, RMDN3, KRT34, CAT, PPP1CA, PPP2R1B, MTCH2, RBBP4, DPP3, SLC25A24, VAV1, RPL9, PPP2R1A, VBP1, PRDX6, PSME1, PPP2CA, MYH14, PPM1G, RPS11, RBBP7, PEDS1-UBE2V1, PRPH, FAR1, PHB2, ACADVL, TOR4A, CAMK2D, PPA2, PLXNB2, RUVBL2, HDGF, PTPN12, SFN, CYTH4, DNMT1, ASPH, SPTAN1, RABGAP1L, ZNF608, AKR1B1, PA2G4, INPP5D, SRSF2, HGH1, EEF1B2, PECAM1, RNPEP, RHOG, KIDINS220, TPR, CAPRIN1, ILK, RAB27A, PMM2, ANXA7, CES1, IPO5, STXBP3, CDK17, SCP2, GSPT1, NAT10, IARS1, RPL10A, RFTN1, RPL28, SART3, H2BC14, PYCR2, IP6K2, SLC4A7, KRT36, SRCAP, DOCK7, RANBP1, ATM, HLA-A, HSP90AA1, VARS1, RMDN1, TRMT1L, CORO7, FKBP8, ARPC2, BTAF1, NIPSNAP3A, C1QBP, JUP, NSF, SCAF4, COPA, RPL15, ENG, STOML2, MACF1, INF2, NCEH1, ARHGEF2, CD63, TMEM165, NUP205, NAP1L1, TNS3, ATP2A3, HNRNPK, HLA-B, GRHPR, SERPINB1, HPRT1, EI24, PAICS, CAPN2, FCER1G, CYFIP1, CSE1L, RPSA, FYN, RNF213, PYGM, DNAJC7, HMOX2, VAPA, PSMB2, FERMT3, CD53, CFL1, SFPQ, RAP1B, HNRNPLL, PRMT1, IMPA1, ATP5PO, CERS2, MCM5, HNRNPC, NUP155, NADK2, ETFA, SLC16A1, ALDOB, MTA2, THBD, MSN, ATP6V1B2, ALDH9A1, TNPO1, EIF3J, HMGB2, MTHFD1, EEF2, PGRMC2, ELAVL1, PSMD12, DCK, HPCAL1, UBE3A, ALDH18A1, SLC25A11, ITGAX, OTUB1, RPL13A, CTSB, COX5A, ALDH1B1, ABCD2, DECR1, HSPB1, GTF3C3, PLEC, HLA-C, BAG2, MSH2, SLC16A3, GNB1, SURF4, SMARCA5, VPS13C, PPIB, HTATSF1, SLC25A6, SEC22B, DBI, PSMD11, NME2, RAB7A, HNRNPU, TAP1, XRN2, VCL, HM13, CACYBP, OLA1, MX2, COL6A1, SMARCC2, HYOU1, AK2, CTSS, SCAMP3, AARS2, PCBP2, CAPZA2, CCAR2, GNAI2, NR3C1, IER3IP1, ETHE1, PGM2, SDHA, NUP210, DDX18, RAB1B, LONP1, CYB5B, UBR4, LMAN1, FGFR3, PKM, SLC25A10, CMPK1, CDIPT, STT3B, NAA15, TRAPPC8, ANPEP, TLN1, TUBB3, TTYH3, MCM2, SCARB2, FEN1, AHCY, CDK18, SNRNP70, ARL1, DLST, TXN, RAB18, FAF2, PNPLA7, PAK2, RPL7A, SLC25A20, ADPGK, PRMT5, RPS6KA1, GSTM3, NUMA1, SPTLC1, ATP13A1, KDELR1, CLIC1, DOCK2, GCC2, LARS1, CARD19, PSMB3, MTA1, IDH1, DHCR7, IGF2R, ITGAM, ANP32E, EIF2S2, GMFG, GRB2, HEBP1, GLS, ARPC3, ERMP1, BUB3, RPL24, RAB11A, TMOD3, ALDH2, EIF3L, GTF2I, ABCD1, RPL26L1, CDK6, SOD2, NBAS, ATP12A, PTPN1, KPNB1, RPS20, PDS5A, SMC1A, HSPA9, AGPS, RPL38, BCLAF1, ENO2, ITGAL, ATL3, CDC42, ACAA1, DHX30, RPRD1B, TPM3, ABCB1, HK2, DYNC1H1, AARS1, GSR, HEATR3, DAD1, SUCLA2, ARMCX3, ACO2, CPNE3, TMEM33, RPL18A, MYO1B, TMEM43, SEC11A, SMC4, MOSPD2, EEF1A2, UPF1, GOT2, SYMPK, DOCK8, RPL18, EIF3A, EIF3E, PTK2B, ACTN1, NOP58, KIF20B, ATAD3A, RAB35, ME2, S100A4, ATP5F1B, CARM1, RER1, CYBC1, CCT5, RPL11, PTBP1, PDIA4, CTPS1, HMGB3, RPS8, ARL6IP5, SUPT6H, SEC63, LRPPRC, DIAPH1, TMT1A, HNRNPAB, PPT1, CYRIB, HNRNPR, THOC2, SRP14, PSMD2, TM9SF4, SRSF8, GSTK1, PSMD1, EIF2S1, TUFM, HSPH1, IPO9, NANS, ALDOA, SLAMF8, SSR3, VASP, NUDCD1, OTULINL, HTT, LUC7L2, PSMB4, CCT6A, SFXN1, IL1B, ANXA5, RPL27A, ALDH1A2, CORO1B, LTA4H, EEA1, KHSRP, NUP133, TLR2, SF3A3, PLIN3, POLDIP2, HADHB, RPL30, CUL3, ERP29, NIPBL, RAP1A, ADSS2, WARS1, PSME2, UTRN, GATM, HNRNPD, RPF2, MDN1, KHDRBS1, CYB5R1, ITPR2, PDCD6IP, ZC3HC1, ERLIN1, FBL, RPS6KA3, DDB1, H2AX, COMT, ILKAP, RAB3D, RPS5, PNPLA6, NIBAN1, PSMA1, SRRT, EXOSC10, SLC25A31, PDCD10, RPL6, BCAT1, EIF4H, GLO1, LRRC59, HP1BP3, SERBP1, ACOX1, EIF5, LGALS9, FSCN1, SLC25A19, TAGLN2, ST13, TRRAP, RPL22, DGLUCY, ABHD12, ATP2B4, HSPA5, RHBDD2, OCIAD1, ACAD9, REEP5, DDX3X, PYGL, RPL27, AGK, YES1, ATL2, SNRPE, ACTG1, SET, HCFC1, NAPRT, PSMD8, RPS7, SCAF8, ARCN1, CLIC4, FNDC3A, RBM8A, USP14, PTPRJ, UNC93B1, HSPA4, DNAJC8, RAB21, CS, ELOVL1, ACAT1, PPP2R2A, CCDC47, SRGAP2, EPB41L2, DDX46, RO60, UBA7, NUDC, GLOD4, YWHAQ, AHCYL1, GRPEL1, PCYT1A, DHX8, CAD, ATAD1, SNX2, HNRNPA1, ATP6V1D, MTREX, HSD17B10, SLC75A1, CHI3L1, RPS9, SERPINB8, TIMM50, NARS1, XRCC5, TAPBP, PRPF4, TBXAS1, SLC25A1, ESYT1, NRDC, SRSF3, ATG7, STMN1, RPS3A, S100A11, TRMT10C, SDCBP, SH3BGRL3, FASN, PPP4R3A, PGLS, NUCLEOLIN, ABCB8, YWHAH, RTRAF, CLCN7, NUP98, CBX1, SAMM50, DLAT, RAB8B, U2AF2, PRPF19, PTPRC, NES, YWHAZ, AP3D1, JAK1, POLR2A, ACTR3B, TRMT1, CCT2, SRD5A3, SAMHD1, RAB5B, SMARCC1, NSUN2, PSMB1, OSBPL8, EIF4G2, CYBA, LPCAT2, EEF1D, RAB2A, MAT2B, IMMT, HNRNPDL, MYO1F, SRC, CORO1C, PMPCB, USP5, SRP68, ABCE1, NUP85, SLC30A7, RAB11B, GMPS, CFL2, PSMD3, ARF6, KRT85, PEBP1, PELP1, USP34, DDX1, BRIX1, SLC2A1, MYO18A, RPL36, ACADM, SCAMP2, IMPDH2, THOC6, COA7, CAP2, DHX38, NDUFS3, VKORC1, NUP107, PYCARD, ARF1, GNA13, MCM3, LMNA, HSPA1L, CDK2, HSPA2, TPP2, PSMA5, ATP6V1E2, TUBA1C, SUN2, EIF5A, AUP1, IQGAP3, H2BC1, ATP2C1, DOCK11, MIA3, ACLY, ANP32A, CLPP, TBL2, VDAC1, GPX1, FNDC3B, ERP44, YARS1, RAD23B, DHX9, EEF1G, GDI1, C5AR1, RFT1, TWF2, PNPT1, PGRMC1, NPM1, SNRPF, TRIP12, GART, TMEM205, TMED2, PRDX5, PDSS2, MCM6, STK10, ATP5F1A, UTP20, TUBB2A, CHD3, CCT3, SNRPD2, DPM1, PSMC6, MCCC2, NUP93, RANGAP1, LRRC8C, DYSF, PSEN1, ACTA2, RPS2, PCMT1, CCT4, EPPK1, PRKAR2A, IDH2, GPX4, AP1B1, PTGES3, APEX1, EZR, DSTN, TUBA1A, AHNAK, SSB, KRT82, PSPC1, CHD5, PI4KA, MICAL1, VAC14, MCM4, UQCRFS1, AFG3L2, RAB2B, PLS3, TUBA4A, MMP14, UQCRC1, DNM1L, SLC4A10, PTCD1, RRBP1, STAG2, TCIRG1, SNAP23, COPB1, SLC37A2, HSD17B12, EIF4A2, MATR3, ERAP1, HNRNPH1, GFM1, ABHD16A, PLD3, PRKDC, HEXB, TRPV2, HNRNPL, CD44, TPP1, THOC1, PES1, FMNL1, ALDOC, NLN, LNPEP, DDX39A, FDFT1, RALY, CPNE1, GLUD1, ARF4, GORASP2, AIFM1, ILF2, NCSTN, PTGS1, KYNU, SARS2, TCP1, ACAA2, KRT32, RTN3, SMARCA2, NPEPPS, PRDX4, SPAG9, TOMM70, SUCLG2, PPP2R2D, TUBB1, HDLBP, NSDHL, EIF2AK2, ARPC5, PRPF40A, CAPG, RPL12, HADH, STK11IP, RNH1, NIBAN2, ABCA1, CSTF3, FKBP5, CTBP2, SNRPA1, DDX17, ACOT8, MYO1G, CBL, SEC61A2, ITGB5, NAPA, AAAS, ACSL1, SRPRB, CKAP5, CDC37, GSTO1, POTEF, HNRNPA2B1, SFXN3, UPP1, DIS3, PTBP3, KARS1, LYN, RAP2C, SCCPDH, PFN1, MGST3, RPL8, DHX15, ITPR3, PABPC1L

Column: supp_M113.032953_mcp.M113.032953-2.xlsx-Table_S6-Unnamed_3
Caption: Supplemental Data
Genes (954): PAICS, GNB2, RAB13, IMPDH2, VAC14, VCL, AHSA1, NPEPPS, CHD3, KTN1, RPL28, ALDH2, LRBA, CDK20, ATAD3A, TUBB1, CAPZA1, RPL5, DIS3, MCM7, DDX46, RAB8A, GAPDH, TWF2, PTDSS1, SYNCRIP, XPO5, SRI, RNF20, EIF4A2, TUBA4A, CHMP4B, RAC1, COPS5, IPO7, COPB1, USP9X, NUDT5, NCBP2, HNRNPR, ARL8A, HMGB2, RIDA, HNRNPDL, UAP1, RPL12, EIF2S1, NACA, GLOD4, GNAL, NAA50, TUBB2A, PTBP3, FAM120A, ELOB, ACTN1, TCOF1, NME2, POLR2B, WARS1, MGST1, ANXA2, MTDH, MCCC2, RUVBL1, ECHDC1, CCAR2, GOLGA2, PGRMC1, UBE2V2, RBM8A, RPS28, SPR, TSN, MSH2, FGFR4, RAB2B, ACTA2, DAD1, CHD5, SPRY4, XPOT, GOLGA3, SRPRB, H2BC14, ARF6, XRCC5, EEA1, COX4I1, RPLP2, NONO, PSMB5, COTL1, CNOT1, CLPP, PFKP, HNRNPL, TMED10, EIF4G1, SMC3, SLC39A14, DHX30, SPTAN1, G6PD, LYN, SNRPD1, NUMA1, AHCY, HNRNPK, EEF1G, ACTN4, RPL15, TAGLN2, CALR, CDC42, PABPC1, HADH, USP5, TBC1D13, LGALS1, RPL27A, CDK6, LPCAT1, ACOT7, ATP5F1C, PPP2R1A, SNRPE, ATP2A3, HARS1, EEF1D, LSM4, MT-CO2, ETFA, PRPF8, EIF2S2, NELFCD, SRSF2, SLC38A2, OSBPL8, EIF1AY, ALDOA, AARS2, CPOX, NASP, REEP5, BZW2, DDX19B, RAN, NAPA, KIF5C, NUDCD1, RPN2, RPS8, AKR1A1, RPS9, TMPO, PLS3, COPS8, PTK2, MYO1B, ACTG1, RAP1B, HNRNPCL1, CAPN2, MYH10, PCBP1, ME2, ATP2A2, SYNGR2, RPL22, H2AC6, S100A6, PTCD1, ANXA7, NUP155, PSMA7, ARL8B, SSB, ATP5F1A, RAB10, TPT1, RPL26, PSMD8, TUBA1A, RPL36AL, PPP2R2D, CBR1, TUBB4B, SHMT2, LCP1, NARS1, PMPCB, RPL36, EIF3L, PABPC4, TBCB, RUVBL2, HNRNPAB, ALDH1B1, PHGDH, TLN1, EFHD2, FDPS, PA2G4, MAT2B, DSTN, VAPA, OGFR, ATAD3B, PRDX1, FSCN1, OGA, OAT, ATP5F1B, EZR, HLA-C, DECR1, RACK1, PFN1, CACYBP, LASP1, SAR1A, EIF3G, CKAP5, OCIAD2, GCN1, CORO1C, CLIC1, FBXO22, RANBP6, TUFM, APRT, RPS27L, AHNAK, SLC38A1, TUBA1C, RPS4X, PTPA, RPL10, COPZ1, PRKDC, STOML2, PABPC1L, SURF4, MTHFD1L, PSMB6, GPD2, ACP1, FANCI, RPL30, DNAJA1, C2CD2, TUBB6, ABCE1, SRSF1, SERBP1, TXLNA, SBDS, SPTBN1, RPS12, MAT2A, VBP1, BCCIP, SLC25A13, PDIA3, ACE, XPO7, ABCD3, GFUS, DUT, PDCD6IP, MYBBP1A, HLA-B, PARP1, YES1, COPG1, API5, LCK, RPL35A, HSPA2, RAP1A, PSMB2, CYP51A1, DPM1, GTF3C1, HDGF, MRS2, PEBP1, PRDX6, TECR, GFPT1, DDOST, EIF3A, ALDOC, UPF1, SERPINB6, BDH1, FKBP4, FKBP1A, DOCK7, GMPS, GLO1, SLC25A5, HSPA8, FARSB, HPRT1, ENO2, EEF1E1, HINT1, CLIC4, SORD, COPB2, PRDX4, SMC1A, RPL13A, DLD, RANBP1, RPL23, GRHPR, HSPA4, CCT6A, PPP1CA, SRSF5, UPP1, DHX38, CFL2, ACAD9, UBA6, PGK2, ANXA1, AK1, CD9, HNRNPA1, SERPINB1, EIF4G3, IARS1, PSMA4, MYH9, LARP1, PLS1, VDAC1, SRSF3, BST2, PSMD12, PKM, SLC25A3, DDB1, PFDN2, RPS11, GANAB, SCP2, H2AC21, SLIRP, IPO11, OTUB1, PSMA6, TMCO1, S100A13, TCP1, TPM4, MTHFD1, EIF4A3, TNPO1, HK1, CAND2, H2BC13, UBE2N, CCT3, ANP32A, SUGT1, SPTLC1, TLN2, PFKM, HECTD1, GGCT, TELO2, HSPA1L, PPP2CB, SLC16A3, H2AX, DDX19A, MDH2, CTPS1, RRM1, MAD2L1, IDH3B, PDE12, CHCHD3, PSMD6, PPP1CC, MYH11, THOP1, RPL32, ELOC, TPD52, TMED1, NPM1, SFXN1, ECPAS, RPL13, PSMB4, FLNA, ATP1A2, ARF5, EIF3K, PFN2, POP1, HAT1, PSMC3, RPL34, PARK7, GSTO1, RAC3, SF3B3, GTF3C5, ACSL4, MCM6, CS, PDIA6, SRSF7, DYNC1LI1, STT3A, DUSP3, ACAT1, VASP, RFC4, VARS1, DCTD, IPO5, EIF3D, HMGB1, RPL37A, HACD3, DDX5, HSPB1, HPCAL1, TALDO1, RPS19, PSMD3, LRPPRC, OPLAH, RPS17, TARS1, SLC27A4, YWHAG, COPG2, TM9SF1, RHOC, TUT4, PLEC, PSMA5, CDK5, CCT4, YWHAZ, PTBP1, S100A16, CCT7, LDHA, TUBB, TXN, FGFR3, RAB7A, ARHGDIA, EEF1A1, RPL23A, CAD, GLRX, RPL3, APEX1, CLTC, SSR4, MAGOHB, BCAP31, SLC25A31, FUBP3, PSMD1, SNRNP200, RANBP2, PTGES2, CCT2, ANP32D, ASNS, MDH1, RAB18, CSE1L, STIP1, PMPCA, HGH1, TCEA1, PTPN1, LRRC59, SLC1A5, RPS25, EIF4A1, USO1, CBX1, USP47, RPL14, RPL27, RHOA, PSMC4, CMPK1, HYOU1, RAB1A, GSPT1, CPNE1, YWHAH, EIF3B, RPL9, PSMD2, HSPA4L, PLCG1, DRG1, BID, TPI1, ATP5PB, DHX9, FLII, CAPZA2, PRKAR2A, SLC25A4, CDC37, KIF11, LARS1, CFL1, RPS7, SART3, KIF5A, GEMIN5, CDK18, CCT8, PPAT, TXNRD1, RPS15A, IMPDH1, MCM5, GNPNAT1, S100A2, ELAVL1, GTF2I, TPD52L2, CDK17, HDHD5, NAA10, MTA2, H2BC21, SND1, MCM3, DNM1L, EEF1A2, PHB2, DDX39A, CSRP1, TPM3, BLVRA, GNAS, GNAI2, TXNL1, RAB11B, GLRX3, AGL, DCTN1, GDI2, HSD17B11, ACTR2, RANGAP1, DIAPH1, DDX17, YWHAE, PSMC1, DYNC1H1, DDX3X, TNPO2, ILF3, PPP2R2A, RPL18, ARL1, HMOX2, PSMD13, NQO1, ACTR3, RPS14, USP24, RAB2A, HSD17B10, RPS16, SNRPD2, ALDH18A1, MYH14, GNPDA1, NUP205, STT3B, HADHB, BLK, PPA1, U2SURP, GLUD1, KIF5B, MYH13, HUWE1, CPNE3, CNN2, STRAP, ARF4, PSMA2, EIF3M, TIMM50, EFTUD2, CYFIP1, ITGB1, PSMC6, HSPH1, CARM1, PSMB3, CKAP4, SRM, TPR, TUBB3, SF3B1, ACADVL, ATIC, MSH6, HNRNPD, FGR, NEMP1, RPLP0, CHORDC1, SH3GLB1, RRBP1, RPS21, SLC16A1, FGFR2, TPM2, RPS6, PPA2, ACTBL2, RPL8, HK2, RPL7, PCNA, VCP, RTRAF, FGFR1, HSPE1, SUPT16H, VAPB, SRSF4, TKT, HNRNPA2B1, NANS, CSTB, PPP2CA, QSOX2, RPL18A, TARDBP, KIF1B, ENO1, PKLR, ATP5PO, HADHA, IMMT, FYN, TRMT112, HSP90B1, RPS5, CYB5B, GART, XRCC6, PITPNB, PRDX5, TRNT1, RPL11, ATP1A1, HNRNPC, CYFIP2, NCBP1, SRSF6, TOMM40, NAA15, GRPEL1, RAP2C, CYRIB, GOT2, LUC7L2, GNA13, CD63, SH3BGRL3, ATP1A3, HNRNPH2, DARS1, SEC22B, EIF4G2, NCAPG, MCM2, AARS1, CAND1, RTCB, MCM4, EIF4H, H2BC1, YWHAQ, LONP1, ATP6V1C1, YWHAB, RPL3L, UQCRC1, ANP32B, GNB4, EDC4, ARHGEF2, GBF1, ST13, SMC2, PEDS1-UBE2V1, UFC1, SDHA, IPO9, ITPR3, RPL24, SRRM2, RPS20, RPL19, HSD17B4, ATP5MK, BUB3, RPS3, SSBP1, SEC61A1, BRAT1, CLIP1, KPNB1, SEC61A2, RAB5C, SFN, GOLGB1, YARS1, BAX, CCT5, YARS2, RPSA, MTAP, FASN, RPS3A, RAB1B, RPS24, APEH, DNAJB1, RAB5B, ACLY, MACF1, PGK1, EEF1B2, ALDH9A1, PIN1, EIF5A, KARS1, ARCN1, MYO1C, RAP2B, CAPZB, PRMT1, RBBP7, NUP93, RPL10A, SMARCC2, PPP1CB, MTCH2, TRIM28, CDK13, PRMT5, USP7, DDX47, RNF40, CYRIA, RAB21, RNH1, PSMA1, PFAS, ETF1, PSAT1, TOMM70, CDIPT, RPS10, SRP14, UBA1, SUB1, PABPC3, IQGAP1, CUL1, GSTP1, RAB14, PPM1G, RTN3, ACSL3, RTN4, PDAP1, PHB1, CDK2, RPN1, GNA12, TAP1, HNRNPF, PYCR1, RBM39, EIF5B, EIF3E, NAP1L1, TBCA, HACD2, SLC25A6, LMNB1, HSD17B12, RPS2, HSPA9, SLC25A1, NSUN2, SP100, PSME1, POTEF, STMN1, RARS1, CDK12, CNN3, PGD, ACTC1, ESYT1, TMX1, DHX15, ANXA5, TNPO3, SLC25A10, PPIF, PTGES3, HLA-A, GAPVD1, RBBP4, TOMM34, ILF2, DDX1, GHITM, ETFB, SGTA, DNMT1, TSFM, MMS19, RAC2, PGAM5, PPID, COPA, CANX, SEC61B, RPLP1, SERPINH1, TWF1, GPI, GNB1, ADAR, CDK9, HSPA5, MAPRE1, UBR4, RPL38, HSP90AA1, RAB8B, OLA1, RPL7A, GDI1, DHCR24, PRDX3, H2AC7, ATP6V0D1, MYL6B, BAG2, PCBP2, GNAI3, EEF2, FUBP1, SF3B6, SMC4, TMEM33, KHSRP, EPRS1, PRPS2, PLIN3, PRDX2, DHX8, DHCR7, XPO1, IDH3A, RPS23, OXCT1, WDR1, S100A11, OPA1, EIF3H, NUP210, NUCLEOLIN, BZW1, GPS1, PYCR2, HNRNPH1, ARF1, TRAP1, CALB2, TFRC, NUDC, SFPQ, UQCRC2, PSME3, SNRPF, MAPK1, RAB5A, SRSF8, EIF5, DDX21, HNRNPM, VDAC2, PSMD11, RPL26L1, CDK4, HNRNPU, TBC1D15, TRIM25, RAB35, XPO4, MATR3, AIP, HDLBP, PPP2R1B, HSPD1, IPO4, PSMC5, SMCHD1, CTBP1, VDAC3, PSMC2, TP53BP1, PPIB, UBE2M, SPTBN2, UBE2K, UNC45A, LDHB, RPL6, HM13, CHD4, PDHA1, RPL4, HSP90AB1, PSME2, DBN1, ARPC3, NCAPD2, CRYZ

Column: supp_M113.032953_mcp.M113.032953-2.xlsx-Table_S7-Unnamed_3
Caption: Supplemental Data
Genes (744): ITGB1, HNRNPM, UGGT1, GFM1, ALDH1L2, TAGLN2, ATP6V1E1, SMC3, ITGB5, SRSF4, ERLIN2, ATP5F1A, ATP5PB, ARHGEF2, ITGAX, YWHAG, VPS35, CHD4, PPP1CA, EIF2S3, MACF1, UCHL5, ITGAM, HDGF, PDIA6, SLC25A4, ARL8B, MTHFD1, IMPDH2, MDH1, ALDOC, SCP2, PSMC5, PDIA4, IGF2R, HNRNPH1, IMMT, IRGQ, RAB5C, GNAI3, TPI1, LONP1, RAB14, ATP6V0D1, RPL30, TUBB6, ANPEP, YWHAQ, ATP1A3, CFL1, STT3B, FDPS, RPL10, NAP1L1, EPRS1, COTL1, RPLP0, GNB2, PPP2R1B, HNRNPUL2, HSD17B11, UBA1, PFN1, HSPA4, PSMB1, TMPO, SRSF5, AFG3L2, EIF4A2, VDAC2, GLS, ECPAS, ATL3, TUFM, SFPQ, NAPRT, RAP1A, RUVBL2, RPS15A, ATP6V1B2, SND1, PRPF19, MTCH2, PABPC1, PRDX6, NUCLEOLIN, ACTR2, FERMT3, SERPINH1, PSMD8, LGALS1, XRCC6, IDH2, RAC2, CD63, HMGB1, HSP90B1, NPC1, PHB1, ACAD9, DAD1, COLGALT1, TUBB2A, RANBP2, H2AC6, SLC25A31, ERAP1, RPL23, VDAC1, PPIC, COPG1, TPM2, SUN2, GLO1, TMT1A, MATR3, MLEC, HNRNPCL1, VCP, SLC25A24, TLR2, SMARCC1, TPM4, RPN1, RHOG, GANAB, SLC25A3, ST13, TMEM33, PTPN1, GLUD1, GSTO1, VDAC3, CDK6, ADSS2, DERL1, CDC42, H2AX, LARS1, PTCD1, IARS2, DHX8, HNRNPF, SERPINB8, ARL8A, RUVBL1, GAPDH, RAB2A, PSMD3, SLC25A22, AK2, PSMC3, CCT7, ACSL4, RPN2, ARF4, GNAI2, SCCPDH, XRCC5, CALR, CCT8, HSPA5, ESYT2, AARS1, RPL13, CAPZB, PA2G4, RAB13, ALDH2, ELOVL1, STK10, HSD17B4, ZNF608, RPL36, FH, IP6K2, XRN2, ACSL3, GSTP1, PSME1, NARS1, GART, EPPK1, C1QBP, SET, ACADM, STRBP, PRDX2, ANO6, NPM1, ACTC1, ETFA, MYOF, ANXA2, HNRNPAB, ANP32B, SLC25A5, RPS5, CHI3L1, COPB1, TWF2, HSPA2, LRPPRC, PSMB2, HYOU1, CAP2, ERP44, MTDH, MCM7, RPS14, PGD, GNB1, CSTB, TARDBP, BCAP31, CORO1A, GSPT1, KPNB1, CDC37, GOLGA2, FGR, FASN, TUBA1C, SF3A3, ATP6V1A, NUDC, GNAS, VAPA, ACTN1, SUCLG2, LCP1, ANXA11, RDX, RPS11, SEC61A1, DDX17, LDHA, GSTM3, CS, LETM1, HNRNPD, RACK1, SFN, ACTA2, PDCD6IP, RBBP7, TUBA4A, RPL26L1, RPL10A, CYC1, HAT1, PARP1, RPL27A, EEF1D, WARS1, ATIC, GDI2, CACYBP, ATP2B1, NES, HSD17B12, ADAM17, STOML2, RPS3, HSD17B10, GNB4, GOT2, PPP1CB, ABCE1, PMPCA, RAB5B, EIF4G1, STXBP3, CTPS2, HSPA8, RPL18, UBA2, IQGAP3, SLC16A3, PSMC2, LAP3, PLS3, USP7, DDOST, EFTUD2, ERLIN1, NSUN2, NACA, PSMA6, ACTN4, COL6A1, DDX39A, CAP1, PPA2, PSMD11, YWHAB, DYNC1H1, UQCRC2, MYO1E, TXNRD1, KHSRP, ACTR3, CAPN1, GDI1, TLN1, RPL19, EEF1G, TUBB, MYO1F, HADHB, PRPF8, SH3GLB1, ASPH, RAB7A, ATP2B3, GNAL, MYH14, ITGAL, CD81, RAB35, FKBP5, HNRNPDL, RAB8B, ATP6V1H, ACTG1, RAB21, IPO5, NIPSNAP3A, SUB1, HLA-C, ANXA1, PSPC1, RPL26, GNA12, POR, RPL11, GCN1, PKLR, PURA, PRPH, ATP6V1C1, TLN2, ARF1, GSN, DECR1, PRKCSH, ACTBL2, EVI2B, TMCO1, PSMD12, BZW1, RPL12, IPO7, MCM6, PDHA1, KIF20B, PTPRJ, PPP2R2A, DHX9, A2M, RER1, ANXA4, RAC3, PSMC6, HLA-A, ATP5PO, ARF5, PABPC4, ESYT1, SEC22B, MICAL1, CCT5, RAB10, P4HB, PSME3, DARS1, MTHFD1L, HNRNPA3, MDH2, HNRNPA1, CAT, TRIM28, RPS3A, PMPCB, TALDO1, RARS1, LRRC59, TPR, YWHAZ, PGAM5, TPM3, SACM1L, RAC1, HTATSF1, ATP2A3, PGK2, HSPA4L, SAMHD1, KTN1, SLC25A1, PTBP3, ACAT1, ARHGAP18, PPP2R1A, ANXA5, TCP1, ATP5F1C, OGDH, CCDC47, PPP1CC, AGPS, ACO2, EFHD2, RPS21, VARS1, NSF, HSPD1, LMNB1, ARHGDIB, NME2, HSPA9, RHOC, DLST, CTPS1, YWHAH, HMOX2, TECR, INA, FSCN1, STOM, EIF4A3, PSME2, HLA-B, VAPB, STIP1, PICALM, TRAP1, ACTR3B, LASP1, RAB32, OSTF1, UFL1, YWHAE, IQGAP1, RPL15, NASP, ATAD3B, CSE1L, LPCAT2, ATP1A4, PSMA7, PLEK, RAB5A, SURF4, ETHE1, PGLS, PSMD13, APOBR, HNRNPR, UPP1, RPL18A, CPNE1, RAB27A, SNRNP200, RAB18, ALDOA, RPSA, HSPA1L, HSP90AA1, IL1B, SRPRA, PLS1, VIM, HNRNPH2, CCT4, LDHB, HDLBP, ENO2, SMARCC2, ATG7, HCLS1, DHX15, RPS9, EIF4A1, HPCAL1, RPL13A, SQOR, PRDX1, USO1, CDK12, TAP2, KHDRBS1, SF3B3, ACSL1, ANXA6, RAB2B, TOR1AIP1, PRDX4, PSMA3, LMNA, PPP2R2D, ERP29, REEP5, CYB5B, PPIF, MTREX, HADHA, TPP2, SDF2L1, GNAQ, RPL6, EZR, G6PD, HSPH1, ETFB, RANGAP1, CLTC, LMAN1, PSMD6, CYRIB, TPM1, SART3, EEF1A1, GATD3, MCM5, ATP2B4, ITGB7, PPIB, PRMT1, CYBA, DDX1, ACADVL, CAND1, CORO1C, ATP13A1, RPL7, ECH1, PYGB, EEF1B2, DDB1, GPX1, ATP5F1B, HSP90AB1, NUMA1, NNT, ARPC2, OPA1, SPAG9, RAB3D, SLAMF8, IDH3A, ENG, HNRNPUL1, SDCBP, PLXNB2, HNRNPA2B1, TOMM70, CDKN2AIP, CD36, HSPB1, PEBP1, RPS25, PSMD2, ME2, AHNAK, KPNA4, SOD2, RAD50, ACLY, SLC4A7, RAB1A, RTN3, CYB5R3, AARS2, ILF2, PLIN3, GTF2I, EEF1A2, RAN, PLEKHO2, ANP32A, HDAC1, FUBP3, CAPZA1, VASP, PSMB4, NIBAN2, PAICS, SYMPK, RPL4, RO60, CA2, SF3B2, CAPG, HNRNPC, PEX11B, PTPRC, TUBB1, PDIA3, ATP2A2, SRRT, ENO1, PABPC3, HNRNPK, HARS2, CTSS, HNRNPU, AIFM1, API5, POTEF, ATAD3A, ITGB2, PGK1, RAP2C, TOMM40, SEC61A2, TKT, RPL8, CCT2, CCT3, AHCY, SYNCRIP, ATP1A2, PPIH, NPEPPS, PLEC, STT3A, CHCHD3, FLII, SEC63, SP100, TUBB3, PCBP1, DIAPH1, RHOA, RNPEP, ATP1A1, GNA13, GMPS, MCM2, PSMA1, PSMC4, TUBA1A, RAB1B, TIMM44, SRPRB, RPS16, H2AC7, PCBP2, COPA, TUBB4B, VCL, CFL2, PRDX3, LBR, NUP210, DLAT, RPS6, SF3A1, RBBP4, HMGB2, POLR2A, SRSF3, CPT1A, COMT, YARS1, PKM, HARS1, MTA2, FMNL1, EEF2, MGST3, ARHGDIA, RPS8, SRSF6, PSMB3, COPG2, PTBP1, NDUFS3, ELAVL1, RPS4X, SLC1A5, SDHA, ZMPSTE24, RAP1B, NONO, FAF2, UQCRC1, WDR1, CANX, LMAN2, HM13, CAPN2, MMP9, ATP12A, PRKAR2A, DPYSL2, MSN, EIF2S1, ERMP1, HADH, UQCRFS1, PHGDH, GSTK1, GPD2, DLD, RAB8A, SF3B1, TMX1, MCM4, MYH11, LMNB2, MAT2A, PDHB, COPB2, ILF3, SSB, CSTF3, RTN4, NLN, PSMC1, PSMB8, CES1, MYH9, RHOT2, MYH10, ALDH9A1, SLC25A6, TAP1, CLIC1, RNH1, ARPC1B, PSMD1, DDX5, SHMT2, CCT6A, XPO1, OLA1, MCM3, CCAR2, APEX1, TMED10, CAPZA2, AP1B1

Column: supp_M113.032953_mcp.M113.032953-2.xlsx-Table_S8-Unnamed_3
Caption: Supplemental Data
Genes (486): LARS1, PABPC1, TUBA1A, HNRNPK, SERPINB6, PSMC2, USP7, GSTP1, NCAPD2, RPL13A, HSPA2, RPS2, SF3B3, UBR4, RPS23, MYH11, CFL1, CLIC1, RPL27, ILF2, AHSA1, MCM2, RAB18, GNA12, TRAP1, CPNE3, PPP1CA, NPEPPS, HNRNPH2, TUBB1, GFPT1, GNAS, ATP1A3, ATP2A3, ACTG1, TECR, PSMC5, NME2, LONP1, RRM1, RPS27L, CCT6A, DLD, ANXA2, HDLBP, EIF4A1, VDAC3, CAPZA1, SLC1A5, XPO5, HNRNPC, TPR, HSPH1, MYH9, HLA-B, HSP90AB1, PCBP1, SRSF3, KHSRP, GTF2I, RAC1, SEC22B, RPL8, EIF5A, DSTN, PLEC, RRBP1, POTEF, CCT8, MCM6, RBBP7, PSMB5, LCP1, DDX5, CDC37, BST2, STRAP, FLNA, RPL26, ARF5, PMPCA, CDK5, ECPAS, IDH3A, UPP1, ANP32B, MCM4, DARS1, FKBP4, GLRX, RPL11, IARS1, RPS15A, COPG1, CDK2, ABCE1, PSMD3, RPL28, PABPC4, ST13, ENO2, HNRNPU, GDI2, SMC1A, PSMA6, C2CD2, AHCY, HSD17B10, MYH13, TPI1, GLOD4, HLA-A, AK1, TUBB, RAP1A, ACTR3, RPS5, PSMA7, ENO1, SPTAN1, PDCD6IP, GART, SND1, REEP5, SPTBN1, PA2G4, FLII, ETF1, XRCC6, PPP2R2A, HNRNPDL, GRPEL1, MATR3, PRMT1, DPM1, PCNA, HARS1, RPSA, ALDOC, SLC39A14, YARS1, PFN1, RPL18A, PABPC3, RPL6, RPL18, HADHA, GSTO1, S100A6, SF3B1, TPM4, TLN1, PSMD12, SMC4, PPP2R1B, EIF3E, EIF3L, EIF4G1, XRCC5, TUBB2A, DDX21, TKT, TUBA4A, CYP51A1, CUL1, PHGDH, GLUD1, SLC25A4, RPS6, HLA-C, PGD, HNRNPCL1, RAP1B, CCT4, EEF2, ACTN4, KIF5C, PHB2, EIF3G, ALDH18A1, BAG2, RPL38, NAA15, RPL36, PGK1, EZR, RAB8A, HSPA5, RPL19, TXN, SNRNP200, RPS4X, CCT7, CORO1C, GSPT1, CLTC, VAPA, CTPS1, HMOX2, ITGB1, PAICS, DNMT1, VCP, KIF5B, MCM5, PTCD1, HK1, PPM1G, TLN2, WDR1, ARF4, RAB13, MYH14, LRRC59, LDHB, TUBB3, EPRS1, EEF1A2, GNA13, DDX3X, HSPA4L, RPL23A, ELAVL1, RAB5C, CANX, RPL24, TUBA1C, TMX1, UNC45A, RPL7, DNM1L, KPNB1, RPL3, GBF1, ATP1A1, TUBB6, MDH2, GNB2, SLC25A31, RPL34, LDHA, FASN, UPF1, HSPB1, PHB1, EEF1G, NUMA1, RACK1, EIF4A2, CSE1L, ACTA2, ESYT1, CKAP5, DRG1, RPS8, EIF4A3, SRSF1, EEF1B2, TOMM70, MCM7, CAPZB, EEF1D, RNH1, VAPB, RPN1, PTPN1, RPL7A, GOLGA3, PSMD6, RTCB, GNAI3, RPLP0, CYRIB, GMPS, SLC25A5, COPB1, MYH10, TCP1, HNRNPAB, GAPDH, CACYBP, TUBB4B, PPIB, RPL27A, HSPA9, PRKDC, STT3A, SRPRB, BUB3, ALDOA, CAND1, RAB1B, TRIM28, HSP90AA1, CHORDC1, MTAP, COPB2, GOLGA2, SERPINH1, RPS25, USP9X, BZW1, CCT5, EEF1A1, HNRNPH1, CBR1, PFAS, SNRPD1, RPL14, HSD17B12, PRDX3, EIF3D, UBA1, PGK2, RAB7A, CHD4, PSME2, PSMD1, MCM3, RAB35, YWHAE, DDX39A, PRDX4, OLA1, GLO1, HSD17B4, FSCN1, SURF4, EIF2S1, IPO5, STIP1, FGFR2, CS, HNRNPF, MTHFD1, IMPDH2, PCBP2, HNRNPD, HM13, TOMM34, EIF3A, TMEM33, HSPA1L, RPL26L1, RARS1, GNB4, PDIA3, UBA6, MAT2A, RAN, UAP1, HSP90B1, RBBP4, MAT2B, CCT2, API5, LGALS1, HNRNPM, CALR, RPL13, PRPF8, PTGES3, EIF3B, ARHGDIA, OXCT1, COPA, HACD3, DBN1, RPS14, ACTBL2, TPM2, GOLGB1, GPI, ATP1A2, RAB2A, SHMT2, ACTN1, RPL4, RTN4, SLC25A3, VDAC1, PKLR, HSPD1, RPL12, USP5, SNRPD2, ACTC1, ATP5F1A, TMED10, PSME1, CD63, ASNS, KTN1, SRM, RPL10A, CCT3, ATP5PB, DCTN1, HNRNPA2B1, CHCHD3, VARS1, RPS3, IPO4, KIF5A, IMMT, DDX1, RPL23, GNAL, CAD, PDHA1, HSPA4, ATIC, RPS9, LRPPRC, HPRT1, ETFB, RAB14, PPP2R1A, SART3, TUFM, DHX9, RPL35A, MACF1, RPS24, XPO1, RAB10, PTBP1, ACLY, PARP1, NUDC, BCAP31, PSMD11, TARS1, CARM1, RPS3A, ACOT7, ARF1, S100A2, DECR1, SSR4, TNPO1, PRDX2, TFRC, DHX15, AARS1, HUWE1, BAX, DYNC1H1, AHNAK, RAB1A, YWHAZ, NUCLEOLIN, PMPCB, SMC2, RPL10, PRDX6, DDX17, RPL15, SLC25A6, IQGAP1, HSPA8, GNB1, RPS11, PKM, CPOX, MDH1, TALDO1, GCN1, VDAC2, HADH, GNAI2, RUVBL1, DDB1, ATP5PO, GNPDA1, FARSB, CCAR2, RPS16, CFL2, TPM3, RPL9, DNAJB1, RUVBL2, RAB8B, NPM1, PSMD2

Column: supp_M113.032953_mcp.M113.032953-2.xlsx-Table_S9-Unnamed_3
Caption: Supplemental Data
Genes (366): MACF1, ATP5F1A, IPO5, PAICS, TKT, CAPZB, HNRNPCL1, RAB13, DDX1, PTBP1, MYH11, RPL12, CANX, FSCN1, COPB2, TPM2, GSTP1, HSPA4, HNRNPU, GTF2I, CLTC, SURF4, SF3B1, PKLR, GNA12, UBA1, RPSA, HNRNPC, TCP1, LCP1, PSMD2, MCM4, VAPB, GNB2, PRMT1, MDH2, RPL6, HNRNPDL, CYRIB, LRPPRC, HNRNPD, RUVBL1, SLC1A5, HSPA5, RNH1, HSPD1, CLIC1, PRDX6, CFL1, RPS9, CAND1, SND1, NPM1, CSE1L, RPS3, CHD4, MYH9, TLN1, TUBB4B, TPM3, SLC25A3, TUBB, PHB1, HARS1, PSMD11, BCAP31, RAB8B, PTCD1, ACTN4, VDAC3, PDIA3, PGK2, STT3A, SLC25A4, PDCD6IP, GSTO1, ARF4, VDAC1, MAT2A, LRRC59, ALDOA, AHNAK, TRAP1, DDX17, COPG1, HLA-B, RPL18, TPI1, VCP, CCT4, MYH14, RAN, TPM4, GLO1, ESYT1, PABPC3, PSMD6, PRPF8, MCM2, TUBB2A, DHX15, ACTBL2, EIF4G1, TLN2, MDH1, EEF1A2, HSPA2, HSD17B12, PKM, LGALS1, RPN1, ATP5PO, PPP1CA, SF3B3, ATP1A3, EZR, RAB8A, ATP1A2, TUFM, SRSF3, TUBB1, SERPINH1, GNB1, ENO1, RPL13, PSME2, PA2G4, PSME1, MCM3, PRDX4, PGK1, HSPB1, PSMA6, RAB5C, PARP1, RAB35, ARF1, RACK1, DHX9, HDLBP, MCM5, CCT7, HADH, TMEM33, SNRNP200, PPIB, RPS14, COPB1, CALR, FLII, OLA1, ARF5, RPL10A, PPP2R1B, PFN1, KTN1, RBBP4, RPL13A, VARS1, PTPN1, GART, PSMD1, RPS8, HNRNPA2B1, GDI2, DDX5, ATP1A1, TALDO1, TUBA1A, GNAI2, PCBP1, ABCE1, HLA-C, SLC25A5, TMX1, RPL7, TUBB3, MCM7, MATR3, RPL23, RAP1A, API5, CTPS1, ARHGDIA, PSMA7, PABPC4, PDHA1, HNRNPH1, RAB7A, SART3, PRDX3, RPS16, BZW1, RAB10, NPEPPS, FASN, SHMT2, HLA-A, RARS1, RUVBL2, PRDX2, GMPS, ETFB, KHSRP, HMOX2, HSPA1L, ACTA2, GAPDH, COPA, PHGDH, RAB18, CCT6A, NME2, HSP90AB1, SLC25A31, TPR, HNRNPM, GNAI3, EEF1B2, RAB2A, NUDC, PSMC5, ACTC1, DYNC1H1, LDHB, RBBP7, RPL19, YWHAZ, HNRNPK, PPP2R2A, GNAL, TECR, GCN1, RPL26L1, ANXA2, ACTG1, EIF4A3, HM13, DLD, GSPT1, ALDOC, DECR1, RPL27A, IDH3A, RAC1, POTEF, CDC37, RPS11, ANP32B, CCAR2, PMPCB, RPL15, CCT5, CCT8, RPL4, MYH10, HNRNPH2, GNA13, RAP1B, CHCHD3, PSMD12, RAB1A, TRIM28, CAPZA1, RAB1B, TUBB6, DARS1, RPL8, ACLY, HSPA4L, AARS1, RPS4X, CCT2, CORO1C, TUBA1C, CS, DDX39A, EIF4A2, HNRNPAB, CD63, YARS1, HSP90AA1, EEF2, SLC25A6, GNB4, HSPA9, PLEC, NUCLEOLIN, TMED10, AHCY, RPS5, PMPCA, SRPRB, XRCC5, ITGB1, ATP5PB, LDHA, TOMM70, RTN4, GLUD1, MCM6, LONP1, EEF1D, ENO2, ATP2A3, CCT3, HSD17B4, ST13, HNRNPF, HSD17B10, PABPC1, XPO1, LARS1, ACTN1, RAB14, IQGAP1, ELAVL1, USP7, RPS6, PCBP2, HADHA, DDB1, IMMT, KPNB1, HSPH1, UPP1, GNAS, RPL11, VAPA, RPL36, RPLP0, ATIC, STIP1, SEC22B, TUBA4A, PGD, HSP90B1, HSPA8, RPL18A, REEP5, VDAC2, EEF1A1, XRCC6, RPS15A, EEF1G, YWHAE, PPP2R1A, IMPDH2, GOLGA2, EPRS1, EIF2S1, ECPAS, ILF2, MTHFD1, PSMC2, PSMD3, RPL10, CACYBP, NUMA1, RPS3A, EIF4A1, RPL26, RPS25, WDR1, ACTR3, CFL2
